Source: Rummagene, which extracts columns of genes from supplementary tables. Genes are given as human symbols even where the study used another organism, and not in the table's order.

Genes (12): CRP, CAT, APP, TNF, AKT1, NTRK2, BDNF, IL1B, IL6, VEGFA, ESR1, FOS
Column: JCMM-28-e18365-s001.xlsx-Sheet1-Supplementary_Table_7_Core_degrees_of_genes_in_the_CytoNCA_database

Paper: PMC11140235
